Paper: PMC11092585
Source: Rummagene, which extracts columns of genes from supplementary tables. Genes are given as human symbols even where the study used another organism, and not in the table's order.

Column: media-2.xlsx-S13_-_Genes_Associated_with_Hei-Unnamed_8
Genes (19): ASH1L, CACNG6, CBFA2T2, CDCA8, CERS3, COMMD6, HGF, IGF1R, LRRC28, MANEAL, PITPNA, PRR16, RPH3AL, SARNP, SLC43A2, SNTA1, TTC23, VPS53, ZNF326

Column: media-2.xlsx-S14_-_Genes_Associated_with_Wei-Unnamed_8
Genes (19): ADAM33, CBFA2T2, CCNI, CERS3, CHMP4B, CYP2U1, HSPA12B, PITPNA, PKD2, RPH3AL, SEPTIN11, SGMS2, SIGLEC1, SLC43A2, SNTA1, SPIDR, TXNRD3, ZNF341, ZXDC

Column: media-2.xlsx-S15_-_Genes_Associated_with_Lif-Unnamed_8
Genes (18): ARHGAP35, ASH1L, CARF, CFAP100, CS, DRD3, KIAA0513, NT5C3A, PRKDC, RP9, RUNX2, SEPTIN11, SHMT2, SLC41A3, TIGIT, TXNRD3, ZNF407, ZXDC
